Paper: PMC10663819 (part 2 of 4)
Source: Rummagene, which extracts columns of genes from supplementary tables. Genes are given as human symbols even where the study used another organism, and not in the table's order.

Column: mmc2.xlsx-Feuil1-gene
Genes (2417): A2M ABAT ABHD15 ABHD17A ABHD5 ABI3 ABTB1 ACAA1 ACAA2 ACADM ACADSB ACADVL ACAP2 ACAT1 ACMSD ACO1 ACO2 ACOT13 ACOT7 ACP5 ACSF2 ACSL1 ACSL4 ACSM2A ACSM2B ACSM3 ACTA2 ACTB ACTG1 ACTN1 ACTN4 ACTR2 ACVRL1 ACY1 ACY3 ADA2 ADAM28 ADAM8 ADAMTS1 ADAP2 ADAR ADCY4 ADCYAP1 ADGRA2 ADGRE2 ADGRE5 ADGRF1 ADGRF5 ADGRG1 ADGRG3 ADGRL2 ADGRL4 ADH5 ADI1 ADIPOR1 ADIRF ADM ADSS1 AEBP1 AFAP1L1 AFF3 AFMID AFP AGMAT AGPAT3 AGXT AGXT2 AHCY AHR AIF1 AIF1L AIFM1 AIG1 AIM2 AK4 AKAP12 AKAP13 AKR1A1 AKR1B1 AKR1C3 AKR7A2 AKR7A3 ALB ALDH1A1 ALDH1B1 ALDH1L1 ALDH2 ALDH3A2 ALDH4A1 ALDH6A1 ALDH7A1 ALDH8A1 ALDH9A1 ALDOA ALDOB ALOX5 ALOX5AP ALPL ALYREF AMACR AMN AMPD2 ANGPTL3 ANGPTL4 ANK2 ANKRD11 ANKRD13A ANKRD28 ANKRD9 ANO1 ANP32A ANP32B ANP32E ANPEP ANTXR1 ANXA1 ANXA11 ANXA2 ANXA4 AOC1 AOX1 AP1M2 AP1S1 AP1S2 AP2A2 APLP2 APOBEC3A APOBEC3C APOBEC3G APOBR APOC3 APOE APOLD1 APOM APP AQP1 AQP9 AREG ARG2 ARGLU1 ARHGAP18 ARHGAP24 ARHGAP26 ARHGAP29 ARHGAP9 ARHGEF10 ARHGEF12 ARHGEF17 ARHGEF40 ARHGEF6 ARID5B ARL4A ARL4C ARL6IP1 ARLN ARPC1B ARPC3 ARPC5 ARPC5L ARRB2 ARRDC3 ASAH1 ASAP1 ASF1B ASGR1 ASPDH ASPM ASRGL1 ASS1 ATAD2 ATF3 ATG101 ATG16L2 ATG2A ATG3 ATM ATOX1 ATP1A1 ATP1B1 ATP1B3 ATP2B1 ATP5F1A ATP5F1B ATP5F1C ATP5F1D ATP5IF1 ATP5MC1 ATP5MC3 ATP5ME ATP5MF ATP5MJ ATP5MK ATP5PD ATP5PF ATP5PO ATP6AP2 ATP6V0A2 ATP6V0A4 ATP6V0B ATP6V0C ATP6V0D2 ATP6V1A ATP6V1E1 ATP6V1G3 ATXN1 AURKAIP1 AURKB AZGP1 B3GNT5 B4GALT1 BACC1 BACE2 BANK1 BARD1 BASP1 BATF BATF3 BAZ2B BBOX1 BCAM BCL11A BCL11B BCL2A1 BCL6 BDH2 BEX2 BEX3 BGN BHLHE41 BHMT BHMT2 BICC1 BID BIN2 BIRC3 BIRC5 BKGD BLK BLNK BLVRB BMP2K BMPR2 BNIP3 BNIP3L BOD1L1 BPHL BRI3 BSG BST2 BTBD3 BTG1 BTG2 BTG3 BTK BTNL9 BUB1 C11orf96 C12orf75 C19orf33 C19orf38 C1QA C1QB C1QBP C1QC C1QTNF1 C1R C1S C1orf162 C1orf21 C1orf54 C1orf56 C3 C3AR1 C3orf85 C5AR1 C9orf72 CA12 CA2 CA9 CADM1 CADPS CALB2 CALCRL CALD1 CALHM6 CALM3 CALML3 CALML4 CALU CAMK2D CAMK2N1 CAMTA1 CAP1 CAPG CAPN3 CARD16 CARHSP1 CASKIN2 CASP1 CAT CAV1 CAV2 CAVIN1 CAVIN2 CAVIN3 CBFA2T3 CBLB CBR1 CBX3 CBX5 CCDC102B CCDC141 CCDC146 CCDC167 CCDC198 CCDC50 CCDC6 CCDC80 CCDC85B CCDC88A CCL2 CCL20 CCL3 CCL3L1 CCL4 CCL4L2 CCL5 CCN1 CCN2 CCNA2 CCNB1 CCNB2 CCND1 CCND2 CCND3 CCNG1 CCNL1 CCPG1 CCR7 CD14 CD151 CD160 CD163 CD164 CD1C CD1E CD2 CD200R1 CD22 CD24 CD247 CD248 CD27 CD2AP CD300E CD302 CD34 CD36 CD37 CD3D CD3E CD3G CD40LG CD44 CD46 CD47 CD48 CD55 CD59 CD63 CD68 CD69 CD7 CD70 CD74 CD79A CD79B CD81 CD82 CD83 CD84 CD86 CD8A CD8B CD9 CD93 CD96 CD99 CDA CDC42BPA CDC42SE1 CDH1 CDH11 CDH13 CDH16 CDH5 CDH6 CDK1 CDK2AP1 CDKN1A CDKN1C CDKN2D CDKN3 CDYL CEACAM1 CEBPB CEBPD CELF2 CENPE CENPF CENPK CENPM CENPU CENPW CEP55 CEP78 CERS6 CES2 CFD CFDP1 CFH CFI CFL1 CFP CGNL1 CH25H CHCHD10 CHD1 CHDH CHKA CHML CHMP1B CHN1 CHST15 CIB2 CIITA CIRSR CISD1 CISD3 CITED2 CKAP2L CKAP4 CKB CKLF CKS1B CKS2 CLCN5 CLCNKA CLCNKB CLDN10 CLDN2 CLDN3 CLDN4 CLDN5 CLDN7 CLDN8 CLDND1 CLEC10A CLEC12A CLEC14A CLEC2D CLEC4C CLEC4E CLEC7A CLEC9A CLIC3 CLIC4 CLN8 CLNK CLSPN CLTRN CLU CLYBL CMA1 CMBL CMC1 CMTM2 CMTM6 CNDP2 CNIH4 CNN2 CNN3 CNPY3 COA3 COA4 COBLL1 COL12A1 COL14A1 COL15A1 COL18A1 COL1A1 COL1A2 COL3A1 COL4A1 COL4A2 COL5A1 COL5A2 COL6A1 COL6A2 COL6A3 COL8A1 COMT CORO1A CORO1B CORO1C COTL1 COX14 COX5A COX5B COX6A1 COX6C COX7A1 COX7B COX7C COX8A COXFA4 COXFA4L2 COXFA4L3 CP CPA3 CPD CPE CPM CPNE3 CPPED1 CPQ CPVL CR1 CREB3L2 CREB5 CREBRF CREG1 CRIM1 CRIP1 CRIP2 CRISPLD2 CRTAM CRYAB CRYBG1 CRYL1 CRYM CRYZ CSF1 CSF1R CSF2RA CSF2RB CSF3R CSGALNACT2 CSNK1D CSPG4 CSRNP1 CSRP1 CSRP2 CST3 CST7 CSTA CSTB CTBS CTHRC1 CTLA4 CTNNB1 CTNNBL1 CTNND1 CTSB CTSC CTSD CTSG CTSH CTSL CTSS CTSW CTSZ CTTN CTTNBP2 CTTNBP2NL CTXN3 CUBN CX3CL1 CX3CR1 CXCL12 CXCL14 CXCL16 CXCL2 CXCL3 CXCL8 CXCR1 CXCR2 CXCR3 CXCR4 CYB561A3 CYB5A CYB5R3 CYB5R4 CYBA CYBB CYBRD1 CYFIP2 CYP17A1 CYP4F3 CYRIA CYRIB CYS1 CYSTM1 CYTIP CYYR1 DAB2 DAO DAPK1 DAPP1 DAZAP2 DBI DCDC2 DCHS1 DCK DCN DCXR DDAH1 DDC DDR2 DDT DDX39A DDX3X DDX60L DECR1 DEFB1 DEK DENND3 DEPP1 DERA DERL3 DGKH DHDH DHRS3 DHRS4 DHRS4L2 DHRS9 DIO1 DIPK2A DIPK2B DLC1 DLGAP5 DLL4 DMGDH DMKN DMXL2 DNAAF1 DNAJA1 DNAJB1 DNAJC12 DNAJC9 DNASE1 DNASE1L3 DNMT1 DNPH1 DOCK4 DOCK5 DOCK6 DOCK9 DPEP1 DPP4 DPYS DPYSL2 DSE DSG2 DSP DST DSTN DTYMK DUSP1 DUSP2 DUSP4 DUSP5 DUSP6 DUSP9 DUT DYNLRB1 DYSF EAF2 EBF1 ECE1 ECH1 ECHDC2 ECHDC3 ECHS1 ECI1 ECI2 ECM1 ECSCR ECT2 EDIL3 EDNRB EEF1B2 EFEMP1 EFEMP2 EFHD1 EFHD2 EFNB2 EGFL7 EGLN3 EGR1 EGR3 EHD2 EHD4 EHHADH EIF2AK4 EIF4A3 EIF6 ELF1 ELF3 ELK3 ELL2 EMCN EMILIN1 EMILIN2 EML1 EMP1 EMP3 EMX2 ENAH ENG ENO1 ENOSF1 ENPEP EOMES EPAS1 EPB41L2 EPCAM EPHX1 EPHX2 EPS8 EREG ERG ERGIC1 ERLN ERP29 ERRFI1 ESAM ESD ESM1 ETF1 ETFA ETFB ETNK2 ETS1 ETS2 ETV6 EVA1B EVI2B EXOC3L1 EXOC3L2 EZH2 F13A1 F2RL3 FABP1 FABP3 FABP5 FABP6 FAH FAHD1 FAM111A FAM151A FAM162A FAM167B FAM20C FAM3C FAM53C FANCI FARP1 FAT1 FBLIM1 FBLN1 FBLN2 FBN1 FBP1 FBXL5 FBXO21 FBXO5 FCER1A FCER1G FCGR2A FCGR2B FCGR3A FCGR3B FCGRT FCHO2 FCHSD2 FCMR FCN1 FCN3 FCRL1 FCRL5 FCRL6 FDX1 FER FGD2 FGFBP2 FGFR1 FGL2 FGR FHL1 FHL2 FILIP1 FILIP1L FIS1 FKBP10 FKBP11 FKBP1A FKBP5 FKBP9 FLNA FLOT1 FLOT2 FLT1 FLT3 FLT4 FMNL1 FMO1 FN1 FN3K FNDC3B FOLR1 FOLR2 FOS FOSB FOSL2 FOXO3 FOXP1 FOXP3 FPR1 FPR2 FPR3 FRMD4A FRMD4B FRY FRZB FSCN1 FSTL1 FTCD FTH1 FTL FUNDC2 FUOM FUT7 FXYD1 FXYD2 FXYD5 FYB1 FYN FZD4 G0S2 G6PC1 GAA GABARAP GABARAPL1 GADD45A GADD45B GAL3ST1 GALC GALNT11 GAMT GAPDH GAPT GARRE1 GAS6 GASK1B GATA2 GATM GBP2 GBP4 GBP5 GCA GCDH GCHFR GCSAML GCSH GDA GDF15 GEM GGACT GGH GGT5 GHITM GIPC2 GJA1 GJA4 GJC1 GK GK5 GLIPR1 GLIPR2 GLRX GLRX5 GLS GLUD1 GLUL GLYAT GLYATL1 GMFG GNA13 GNA15 GNAI2 GNAI3 GNAQ GNB2 GNG10 GNG11 GNG12 GNG2 GNG7 GNLY GNPDA1 GNPTAB GOLIM4 GOLM1 GPAT3 GPD1 GPI GPM6B GPR183 GPR34 GPR65 GPRC5C GPSM3 GPT GPX3 GPX4 GRB10 GRB14 GRHPR GRINA GRK3 GRN GSN GSTA1 GSTA2 GSTM3 GSTO1 GSTP1 GTSE1 GUCY1A1 GUCY1B1 GZMA GZMB GZMH GZMK GZMM H1-0 H1-2 H1-3 H1-4 H1-5 H2AC11 H2AC19 H2AC6 H2AX H2AZ1 H2AZ2 H3-3A H3-3B H3C2 H3C4 H4C3 HAAO HADH HADHB HAGH HAO2 HAVCR2 HBEGF HCFC1R1 HCK HCLS1 HCST HDAC7 HDC HDHD3 HDLBP HECW2 HEG1 HELLS HERPUD1 HES1 HES4 HEYL HGD HIBADH HIBCH HIF1A HILPDA HINT1 HINT2 HIPK2 HLA-C HLA-DMA HLA-DMB HLA-DPA1 HLA-DPB1 HLA-DQA1 HLA-DQA2 HLA-DQB1 HLA-DRA HLA-DRB1 HLA-DRB5 HLA-E HMGB1 HMGB2 HMGB3 HMGCL HMGN1 HMGN2 HMGN3 HMMR HMOX1 HNF4A HNMT HNRNPA2B1 HNRNPA3 HNRNPAB HNRNPR HOPX HOXB3 HPCAL1 HPD HPGD HPGDS HPN HS6ST1 HSBP1 HSD11B2 HSD17B10 HSD17B11 HSD17B14 HSDL2 HSP90AA1 HSP90AB1 HSP90B1 HSPA1A HSPA1B HSPA2 HSPA5 HSPA6 HSPB1 HSPB8 HSPD1 HSPE1 HSPG2 HSPH1 HTRA1 HYAL2 HYCC2 ICA1 ICAM1 ICAM2 ICAM3 ICOS ID1 ID2 ID3 ID4 IDH1 IDH2 IDH3A IDNK IDO1 IDS IER2 IER3 IER5 IFI27 IFI27L2 IFI30 IFITM1 IFITM10 IFITM2 IFITM3 IFNG IFNGR1 IFNGR2 IFRD1 IFT25 IFT57 IGF1 IGF2R IGFBP2 IGFBP3 IGFBP4 IGFBP5 IGFBP6 IGFBP7 IGFLR1 IGSF6 IKZF2 IKZF3 IL13RA1 IL17RA IL18 IL18R1 IL18RAP IL1B IL1R1 IL1R2 IL1RAP IL2RA IL2RB IL2RG IL32 IL33R IL3RA IL4R IL6ST IL7R IMPA2 INPP4B INSR IQGAP1 IRAG1 IRAK3 IRF1 IRF2BP2 IRF4 IRF7 IRF8 IRS2 ISCU ISLR ISOC2 ISYNA1 ITGA1 ITGA5 ITGA6 ITGA8 ITGAL ITGAV ITGAX ITGB1 ITGB2 ITK ITM2A ITM2B ITM2C ITPR2 ITPRIP ITPRIPL2 IVNS1ABP JAG1 JAG2 JAK1 JAM3 JAML JCAD JCHAIN JDP2 JMJD1C JMJD6 JPT1 JUN JUNB JUND JUP KANK2 KANK3 KATNBL1 KCNE3 KCNE4 KCNJ1 KCNJ15 KCNJ16 KCNN3 KCTD12 KDM6B KDR KGD4 KHK KIAA1191 KIAA1549 KIF11 KIF20B KIF23 KIFC1 KIRREL1 KIT KL KLF10 KLF2 KLF4 KLF6 KLF7 KLF9 KLHL5 KLRB1 KLRC1 KLRC2 KLRC3 KLRD1 KLRF1 KLRG1 KLRK1 KNG1 KNL1 KPNA2 KRT18 KRT7 KRT8 KTN1 LACTB2 LAG3 LAIR1 LAIR2 LAMA4 LAMB1 LAMB2 LAMC1 LAMP2 LAMP5 LAMTOR4 LAMTOR5 LAP3 LAPTM4A LAPTM5 LAT LAT2 LBH LBR LCK LCNL1 LCP1 LCP2 LDB2 LDHA LDHB LDHD LDLR LDLRAD4 LEO1 LEPROT LEPROTL1 LGALS1 LGALS2 LGALS3 LGALS3BP LGALS9 LGMN LHFPL6 LIF LIFR LILRA1 LILRA4 LILRA5 LILRB1 LILRB2 LILRB3 LILRB4 LILRB5 LIMA1 LIMCH1 LIME1 LIMK2 LIMS2 LITAF LMAN1 LMNA LMNB1 LMO2 LMO4 LMO7 LOC102724023 LPAR6 LPCAT2 LPP LRP1 LRP10 LRP2 LRRC25 LRRC26 LRRC32 LRRFIP1 LRRK2 LSP1 LST1 LTA4H LTB LTBP1 LTBP4 LTC4S LUM LY86 LY9 LY96 LYN LYPLAL1 LYST LYVE1 LYZ LZTS1 MACF1 MACROD1 MACROH2A1 MAD2L1 MAF MAFB MAGEH1 MAL MAL2 MAN1A1 MANF MAOA MAOB MAP1A MAP1B MAP1LC3B MAP2K3 MAP3K2 MAP3K20 MAP3K6 MAP3K8 MAP4 MAP4K4 MAPK1 MAPKAPK2 MAPT MARCHF1 MARCKS MARCKSL1 MATK MBD2 MBOAT7 MBP MCAM MCCD1 MCF2L MCL1 MCM3 MCM4 MCM5 MCM7 MCRIP2 MCUR1 MDH1 MDM2 MECOM MED13L MEF2A MEF2C MEGF9 MEIS2 MERTK METTL26 METTL9 MFAP4 MFGE8 MFSD1 MGAM MGP MGST1 MGST3 MIDN MIF MIOX MIS18BP1 MKI67 MKNK2 MLPH MME MMP2 MMP23B MMP25 MMRN2 MNDA MOB3A MOCS2 MORN2 MPC1 MPC2 MPEG1 MPRIP MPST MPZL2 MRC1 MRC2 MRPL33 MRPL34 MRPL41 MRPL57 MRPS6 MS4A1 MS4A2 MS4A4A MS4A6A MS4A7 MSI2 MSL1 MSR1 MSRA MSRB1 MSRB2 MT-ATP6 MT-CO1 MT-CO2 MT-CO3 MT-CYB MT-ND1 MT-ND2 MT-ND3 MT-ND4 MT-ND4L MT-ND5 MT1E MT1F MT1G MT1H MT1M MT1X MT2A MT3 MTARC2 MTCH2 MTHFS MTPN MTSS1 MTURN MTUS1 MUC1 MUC15 MUC20 MX2 MXD1 MXRA7 MXRA8 MYADM MYBL1 MYBL2 MYC MYCT1 MYDGF MYH11 MYH9 MYL9 MYLK MYO1B MYO1C MYO1F MYO1G MYO6 MYOF MZB1 MZT2A MZT2B N4BP2L1 NAAA NABP1 NADK NAIP NAMPT NAP1L1 NASP NAT8 NBEAL1 NBEAL2 NBL1 NCAPG NCF1 NCF2 NCF4 NCKAP1 NCOA4 NCOA7 NCOR2 NCR3 NDEL1 NDRG1 NDST2 NDUFA1 NDUFA10 NDUFA2 NDUFA5 NDUFAB1 NDUFAF3 NDUFB1 NDUFB10 NDUFB2 NDUFB3 NDUFB4 NDUFB5 NDUFB7 NDUFC1 NDUFC2 NDUFS2 NDUFS5 NDUFS7 NDUFS8 NDUFV1 NDUFV2 NEDD4L NEDD9 NES NET1 NEURL1B NEXN NFASC NFE2L2 NFE2L3 NFIA NFIB NFIL3 NFKBIA NFKBIZ NHERF1 NHERF2 NHSL3 NIBAN1 NIBAN3 NID1 NIN NINJ1 NIPSNAP1 NIT2 NKG7 NLRP3 NME2 NMT2 NNMT NOL3 NOP10 NOPCHAP1 NOSTRIN NOTCH3 NOTCH4 NOX4 NPC2 NPDC1 NPL NPM1 NQO2 NR1H4 NR2F1 NR2F2 NR4A1 NR4A2 NR4A3 NRP1 NRP2 NTN4 NUAK1 NUCB2 NUCKS1 NUDT1 NUDT16 NUDT4 NUDT8 NUF2 NUMB NUP214 NUP58 NUPR1 NUPR2 NUSAP1 OAS1 OAZ1 OCIAD2 OFD1 OGA OGDHL OGFRL1 OLFML2B OLR1 OSBPL8 OSM OSTC OTUD1 OTULINL OXNAD1 P2RX1 P2RX5 P2RY13 P2RY14 PA2G4 PABPC1 PABPC4 PACSIN1 PAG1 PAH PAK1 PALLD PALM2AKAP2 PALMD PARD6B PARK7 PARP8 PARVA PAX2 PAX5 PAX8 PAXX PBLD PBX1 PBXIP1 PCBD1 PCBP1 PCCA PCDH17 PCK1 PCK2 PCLAF PCNA PCNX1 PCOLCE PCP4 PCSK1N PCYOX1 PCYT2 PDCD1 PDCD4 PDE1A PDE4B PDE5A PDGFA PDGFB PDGFD PDGFRB PDIA4 PDK2 PDK4 PDLIM1 PDLIM3 PDLIM5 PDLIM7 PDXK PDZK1 PDZK1IP1 PEBP1 PECAM1 PELI1 PEPD PER1 PERP PFKFB2 PFKP PFN1 PGAM1 PGD PGGHG PGRMC1 PHACTR1 PHACTR2 PHB1 PHC2 PHF19 PHF20L1 PHGDH PHLDA1 PHLDA2 PHLDB1 PHPT1 PHTF2 PHYH PICALM PIK3AP1 PIK3C2A PIK3IP1 PIK3R1 PIK3R3 PILRA PIM2 PIP4K2A PIPOX PKHD1 PKIB PKM PKP4 PLAAT3 PLAAT4 PLAC8 PLAC9 PLAT PLAU PLAUR PLBD1 PLCB1 PLCE1 PLCG2 PLD3 PLD4 PLEK PLEKHA5 PLEKHG2 PLEKHO1 PLG PLIN2 PLK2 PLK3 PLN PLP2 PLPP1 PLPP3 PLS3 PLTP PLVAP PLXDC1 PLXDC2 PLXNA2 PLXNC1 PLXND1 PMAIP1 PMEPA1 PMP22 PMVK PNCK PNRC1 PODXL POLR2L POSTN POU2AF1 POU2F2 POU3F3 PPA1 PPARGC1A PPDPF PPFIBP1 PPIA PPIB PPIC PPIF PPM1K PPP1R12B PPP1R14A PPP1R14B PPP1R15A PPP1R16A PPP1R18 PPP1R1A PPP2R5C PPT1 PRAP1 PRC1 PRDM1 PRDM2 PRDX1 PRDX2 PRDX3 PRDX4 PRDX5 PRDX6 PRELP PREX1 PREX2 PRF1 PRKAA2 PRKAR1A PRKDC PRKG1 PRLR PRODH2 PROS1 PRSS23 PRXL2A PSAP PSAT1 PSMB5 PSMB8 PSMB9 PTBP3 PTCRA PTEN PTGDR PTGDS PTGER3 PTGR1 PTGS1 PTGS2 PTH1R PTK2 PTMA PTMS PTN PTPN12 PTPN14 PTPN22 PTPN4 PTPN6 PTPRB PTPRC PTPRE PTPRG PTPRM PTTG1 PTTG1IP PXDN PXMP2 PXN PYCARD PYGL PYHIN1 QDPR QKI QPCT QPRT R3HDM4 RAB11FIP1 RAB11FIP3 RAB13 RAB17 RAB27A RAB27B RAB31 RAB32 RAB3IP RAB7B RAC1 RACK1 RAD21 RAF1 RALB RALGPS2 RAMP2 RAMP3 RAN RANBP1 RAP1B RAP1GAP RAPGEF4 RAPGEF5 RARRES2 RASAL2 RASD1 RASGEF1B RASGRP1 RASGRP3 RASIP1 RASSF2 RASSF3 RASSF4 RASSF5 RBM47 RBMS2 RBMS3 RBP4 RBP5 RBP7 RBPJ RBPMS RCN1 RCN3 RCSD1 RDX RESF1 RETN REXO2 RFK RFLNB RGCC RGL1 RGN RGS1 RGS10 RGS13 RGS18 RGS19 RGS2 RGS3 RGS5 RHEX RHOB RHOBTB3 RHOG RHOH RHOU RICTOR RIDA RILPL2 RIN2 RIPOR2 RIT1 RNASE1 RNASE6 RNASET2 RND3 RNF13 RNF130 RNF144B RNF149 RNF152 RNF186 RNF19A RNF212B ROBO4 ROCK1 RORA RPA3 RPGR RPL13A RPL39 RPS10 RPS11 RPS12 RPS18 RPS21 RPS27 RPS27L RPS29 RPS3 RPS6KA4 RPS6KA5 RRAS RRBP1 RRM1 RRM2 RTKN2 RTN3 RTN4 RUBCN RUNX1 RUNX2 RUNX3 RYBP S100A1 S100A10 S100A11 S100A12 S100A13 S100A2 S100A4 S100A6 S100A8 S100A9 S100B S100P S1PR1 S1PR3 S1PR5 SAMD3 SAMHD1 SAMSN1 SAP18 SAP30 SARAF SAT1 SAT2 SCARB2 SCARF1 SCIMP SCIN SCN9A SCNN1A SCOC SCP2 SCT SDC1 SDC2 SDC4 SDCBP SDF2L1 SDHB SDHC SDHD SEC11C SEC14L1 SEC61B SEC61G SEL1L3 SELENBP1 SELENOK SELENOM SELENOP SELENOS SELL SELPLG SEMA3F SEMA5A SEMA6A SEMA7A SEPHS2 SEPTIN11 SEPTIN2 SERINC1 SERINC3 SERP1 SERPINA1 SERPINB1 SERPINB6 SERPINB9 SERPINE1 SERPINF1 SERPING1 SERPINH1 SERTAD1 SESN1 SFRP1 SFXN2 SGK1 SH2D1B SH3BP5 SH3GLB1 SH3TC1 SH3YL1 SHANK3 SHE SHKBP1 SHMT1 SHROOM4 SHTN1 SIDT1 SIGIRR SIGLEC10 SIGLEC6 SIPA1L2 SIRPB1 SIRPG SIVA1 SKA2 SKAP2 SKIL SKP1 SLA SLAMF1 SLAMF7 SLAMF8 SLBP SLC11A1 SLC12A1 SLC13A1 SLC13A3 SLC15A4 SLC16A12 SLC16A3 SLC16A4 SLC16A7 SLC16A9 SLC17A3 SLC18A2 SLC1A3 SLC1A5 SLC22A12 SLC22A2 SLC22A6 SLC22A8 SLC25A10 SLC25A3 SLC25A37 SLC25A4 SLC25A5 SLC26A2 SLC27A2 SLC2A2 SLC2A3 SLC2A4RG SLC2A6 SLC31A2 SLC34A1 SLC34A3 SLC36A2 SLC37A4 SLC39A5 SLC3A1 SLC3A2 SLC40A1 SLC43A2 SLC44A1 SLC44A2 SLC45A3 SLC4A4 SLC5A12 SLC5A2 SLC5A3 SLC6A13 SLC6A19 SLC6A6 SLC6A8 SLC7A2 SLC7A5 SLC7A7 SLC7A8 SLC7A9 SLCO2A1 SLCO2B1 SLIRP SLIT3 SMAP2 SMC2 SMC3 SMC4 SMCHD1 SMDT1 SMIM14 SMIM24 SMIM3 SMIM32 SMIM43 SMIM5 SMOC2 SMPD3 SMS SMYD3 SNAP47 SNRK SNRNP25 SNRPB SNRPD1 SNRPF SNRPG SNX10 SNX18 SNX3 SNX9 SOCS1 SOCS3 SOD1 SOD2 SOD3 SORD SORL1 SOX18 SOX4 SP110 SPAG9 SPARC SPARCL1 SPCS1 SPCS2 SPG7 SPI1 SPIB SPINT2 SPOCK2 SPON2 SPP1 SPRY1 SPRY4 SPTBN1 SQSTM1 SRGAP1 SRGAP2 SRGAP2B SRGN SSH2 SSR3 SSR4 ST13 ST3GAL4 ST6GALNAC4 STAB1 STAG3 STAM STAT3 STAT6 STAU1 STK17A STK17B STMN1 STOM STOML2 STX3 STXBP2 STXBP6 SUB1 SUCLG1 SUCLG2 SULF1 SUZ12 SWAP70 SYAP1 SYNE1 SYNE2 SYNPO2 SYTL3 TACC1 TACC3 TACSTD2 TAGLN TAGLN2 TALDO1 TAMALIN TBC1D4 TBCA TBX2 TBX21 TBXAS1 TCEA3 TCEAL4 TCEAL9 TCF4 TCF7 TCF7L2 TCIM TCIRG1 TCL1A TEK TENT5A TET2 TFCP2L1 TFPI TGFB1 TGFB1I1 TGFBI TGFBR2 TGM2 THBD THBS1 THBS2 THEMIS2 THY1 TIE1 TIGIT TIMD4 TIMM13 TIMP1 TIMP2 TIMP3 TINAG TINAGL1 TJP1 TK1 TKFC TKT TLE1 TLE3 TLE5 TLR2 TLR4 TM4SF1 TM4SF18 TM6SF1 TM7SF3 TMBIM6 TMCC3 TMEM106C TMEM141 TMEM150C TMEM154 TMEM174 TMEM176A TMEM176B TMEM204 TMEM213 TMEM255B TMEM256 TMEM37 TMEM47 TMEM52B TMEM59 TMEM72 TMEM88 TMEM91 TMIGD2 TMPO TMSB10 TMSB4X TMT1A TMTC1 TNFAIP2 TNFAIP3 TNFAIP6 TNFRSF12A TNFRSF13C TNFRSF17 TNFRSF18 TNFRSF1B TNFRSF21 TNFRSF4 TNFRSF9 TNFSF10 TNFSF13 TNFSF13B TNFSF9 TNIK TNS1 TNS2 TOB1 TOP2A TOX TOX2 TP53I11 TP53INP1 TPI1 TPM1 TPM2 TPM4 TPMT TPPP3 TPSAB1 TPSB2 TPSD1 TPT1 TPX2 TRA2B TRAF4 TRAF5 TREM1 TRIB1 TRIM2 TROAP TRPS1 TSC22D1 TSC22D3 TSEN34 TSEN54 TSPAN1 TSPAN13 TSPAN33 TSPAN4 TSPAN7 TSPO TSPYL2 TST TSTD1 TTC36 TTC38 TTN TUBA1A TUBA1B TUBA1C TUBA4A TUBB TUBB4B TUT7 TXK TXN TXNDC17 TXNDC5 TXNIP TYMP TYMS TYROBP UACA UBALD2 UBB UBE2B UBE2C UBE2D1 UBE2J1 UBE2R2 UBE2S UBE2T UBR2 UCP2 UGCG UGP2 UGT2A3 UGT2B7 UGT3A1 UHRF1 UMOD UNC5B UNC93B1 UPB1 UPP1 UPP2 UQCR10 UQCRB UQCRFS1 UQCRQ USH1C USP1 USP15 USP2 USP53 VAMP5 VAMP8 VASN VASP VCAM1 VCAN VCL VDAC1 VEGFA VEGFB VIM VMO1 VMP1 VPREB3 VPS37B VSIG4 VSIR VWA1 VWA5A VWF WARS1 WAS WASL WDFY4 WDR72 WFDC1 WFDC2 WIPF1 WNK1 WSB1 WWTR1 XAF1 XBP1 XCL1 XCL2 XCR1 XPNPEP2 XPO6 YBX3 YPEL3 YPEL5 YWHAE YWHAH ZAP70 ZBTB16 ZDHHC18 ZEB1 ZEB2 ZFAND2A ZFAND5 ZFAT ZFHX3 ZFP36 ZFP36L1 ZFP36L2 ZGPAT ZNF281 ZNF331 ZNF683 ZNHIT1 ZWINT ZYX

Column: mmc10.xlsx-Feuil1-Unnamed_0
Caption: conducted as previously described. Top cluster-specific markers are provided in respectively Table S8 and **Table S9**  Table S9. Differential expression analysis of Zhang et al. dataset at a resolution of 0.5, related to STAR MethodsMain figure titles and legends
Genes (1063): A2M ABCB1 ABHD14A ABL2 ACAA1 ACADM ACKR1 ACMSD ACOT13 ACOT7 ACP5 ACSM2A ACSM2B ACTA2 ADA2 ADAMTS1 ADAMTS12 ADAMTS13 ADAMTS14 ADAMTS6 ADGRF5 ADGRL4 ADH5 ADI1 ADIRF ADM AFM AGMAT AGT AGXT AGXT2 AHR AIF1 AIFM1 AKNA AKR1A1 AKR1B1 AKR1C1 AKR7A2 AKR7A3 ALB ALDH1L1 ALDH4A1 ALDH6A1 ALDH7A1 ALDH9A1 ALDOB ALOX5 ALOX5AP AMN AMN1 ANAPC13 ANGPT2 ANGPTL3 ANGPTL4 ANK2 ANO6 ANP32B ANPEP ANXA1 ANXA2 ANXA4 ANXA6 AOC1 AP1M2 APOC1 APOC3 APOE APOLD1 APOM APP AQP1 AQP11 AQP12A AREG ARF1 ARG2 ARHGAP29 ARL2 ARPC1B ASAH1 ASPDH ASS1 ATF4 ATP1A1 ATP1B1 ATP1B3 ATP5F1A ATP5MC1 ATP5PB ATP6V0A4 ATP6V0D2 ATP6V1A ATP6V1B1 ATP6V1C2 ATP6V1G3 AZGP1 BAG3 BASP1 BBOX1 BCAM BCL2A1 BDH2 BEX5 BGN BHMT BIN2 BIRC3 BIRC5 BNIP3 BPHL BPI BST2 BTG2 BTNL9 C11orf96 C1QA C1QB C1QC C1QL1 C1QTNF3 C1R C1S C1orf162 C2CD4B C3 C5AR1 CA2 CA9 CACYBP CALB2 CALCRL CALD1 CALHM6 CAMTA1 CAPG CAPN3 CAPS CAT CATSPERE CAVIN1 CAVIN2 CCDC6 CCDC85B CCL2 CCL20 CCL3 CCL3L3 CCL4 CCL4L2 CCL5 CCN2 CCNL1 CCR7 CCRL2 CD14 CD163 CD1C CD1E CD2 CD24 CD247 CD27 CD34 CD36 CD37 CD3D CD3E CD3G CD44 CD52 CD53 CD59 CD68 CD69 CD7 CD79A CD82 CD83 CD9 CD93 CD99 CDA CDC37 CDH13 CDH16 CDH5 CDHR5 CDK1 CDK2AP2 CDKN3 CEACAM1 CEBPB CENPF CERS2 CETN2 CFAP20 CFD CFDP1 CFI CHMP1B CISD3 CITED2 CKLF CKS2 CLCF1 CLCNKA CLCNKB CLDN1 CLDN10 CLDN5 CLDN7 CLDN8 CLEC10A CLEC14A CLIC3 CLK1 CLNK CLU CNDP2 COA3 COBLL1 COL15A1 COL1A1 COL1A2 COL3A1 COL4A1 COL4A2 COL6A1 COL6A2 COTL1 COX14 COX4I2 COXFA4L2 COXFA4L3 CPA3 CPE CPVL CR2 CREB5 CRHBP CRIP2 CRISPLD2 CSF1 CSF1R CSPG4 CSRP1 CSRP2 CST7 CSTA CTHRC1 CTNNB1 CTSB CTSC CTSH CTSS CTSW CTSZ CTXN3 CX3CL1 CXCL11 CXCL12 CXCL14 CXCL16 CXCL2 CXCL3 CXCL8 CXCR4 CYB5A CYGB CYP17A1 CYP1B1 CYP2E1 CYP3A5 CYP4A11 CYRIB CYTIP CYYR1 DAO DBI DCXR DDAH1 DDC DDIT3 DDIT4 DDT DDX10 DECR1 DEDD2 DEFB1 DEGS1 DEK DERL3 DHRS4 DHRS4L2 DIO1 DIPK2B DKK3 DLD DLL4 DMRT2 DNAJB11 DNAJB12 DNAJB4 DNAJC12 DNASE1L3 DOCK9 DPEP1 DPYS DSG2 DSTN DUSP10 DUSP2 DUSP21 DUSP22 DUSP23 DUSP4 DUSP5 DUT EAF2 ECHDC1 ECHDC3 ECHS1 ECI2 EDNRB EFEMP1 EFNA1 EFNB2 EGFL7 EHD3 EHD4 EIF6 ELF1 EMCN EMP1 EMP2 ENG ENPP2 ENTPD6 EPAS1 EPCAM EPCIP EPHX2 EPS8 EREG ERLN ESAM ESM1 ETFA ETFB ETFRF1 ETS1 ETS2 EVA1B EVI2B F2RL3 FA2H FABP1 FABP3 FABP4 FABP5 FABP7 FAH FAM151A FAM167B FAM24B FBLN2 FBLN5 FBP1 FBXO32 FCER1A FCER1G FCGR2A FCGR3A FCN3 FDX1 FGB FGFBP2 FGG FGL2 FILIP1 FILIP1L FKBP10 FKBP11 FKBP1A FLT1 FMO1 FN1 FNIP1 FOLR1 FOLR2 FOSL1 FRZB FSCN1 FSTL1 FTCD FUOM FXYD2 FXYD5 FXYD6 FYB1 FYN FZD4 G0S2 GALC GALM GAS6 GASK1B GATM GCHFR GCSH GDPD3 GEM GGACT GHITM GIMAP4 GIMAP7 GIPC2 GJA1 GJA4 GJA5 GK GLRX2 GLRX3 GLS GLS2 GLUL GLYAT GLYATL1 GNA15 GNAI2 GNAS GNG11 GNG2 GNLY GPD1 GPNMB GPR15LG GPR183 GPR34 GPT GPX3 GPX8 GRB10 GRB14 GRHPR GRN GSN GSTA1 GSTA2 GTF2H5 GUCY1A1 GZMA GZMB GZMH GZMM H1-2 H2AZ2 H4C3 HADH HAGH HAO2 HCLS1 HCST HDC HDHD3 HEPACAM2 HES1 HGD HIBADH HIBCH HIGD1B HILPDA HINT2 HMGB2 HMGCL HMGN2 HMOX1 HNMT HPD HPGD HPGDS HRH1 HSD11B2 HSD17B10 HSD17B11 HSD17B14 HSPA5 HSPG2 HSPH1 HTRA1 HYAL2 ICAM1 ICAM2 ID1 ID3 ID4 IDH1 IDO1 IER3 IER3IP1 IER5 IFI27 IFI30 IFITM2 IGF2 IGFBP2 IGFBP5 IGFBP6 IGFBP7 IGSF6 IL10 IL13RA2 IL18 IL1B IL1R2 IL2RG IL32 IL33R IL3RA IL7R ILF2 INHBA INHBB INSIG1 INSR IRX3 ISCU ISG20 ISYNA1 ITGA11 ITGA6 ITGA8 ITGB1 ITGB2 ITGB8 ITM2C ITPRIP IVNS1ABP JCHAIN JPT1 KCNE4 KCNJ15 KCNJ8 KCNN3 KCTD12 KDM6B KDR KGD4 KHK KIT KLF10 KLF2 KLK6 KLRB1 KLRD1 KLRF1 KNG1 KRT18 KRT19 KRT7 KRT71 KRT8 KRT81 KRT82 KRTCAP2 LACTB2 LAIR1 LAMA4 LAMC2 LAPTM5 LAT LDB2 LDHB LDHD LGALS3BP LHFPL6 LIF LILRB4 LIMCH1 LIPA LITAF LMAN2 LPAR6 LRRC32 LSM3 LST1 LTB LTBP4 LY6E LY86 LY9 LY96 LYAR LYPLAL1 LYZ MACROD1 MAFB MAGED2 MAL MAOA MAP1B MAP2K3 MAP3K8 MARCKS MARCKSL1 MCAM MCCD1 MDH1 MEF2C METTL15 METTL21A METTL9 MFGE8 MFSD1 MGP MGST1 MGST2 MIDEAS MIF MIOX MKI67 MLF1 MME MMRN2 MORN2 MPC1 MPST MRPL18 MRPL33 MRPL34 MRPL41 MRPL52 MRPL55 MRPL57 MRPS6 MS4A2 MS4A4A MS4A6A MS4A7 MSI2 MSN MSR1 MSRA MT1F MT1G MT1H MT1X MTCH2 MTHFS MTIF3 MTUS1 MUC1 MUC12 MYH11 MYL9 MYLK MYO1B MZB1 MZT2B NAPSA NAT8 NCOR2 NDUFA13 NDUFA3 NDUFA5 NDUFAF3 NDUFB1 NDUFB11 NDUFB3 NDUFB5 NDUFS7 NDUFS8 NDUFV1 NDUFV2 NDUFV3 NEDD4L NENF NEXN NFIB NFKB1 NHERF2 NINJ1 NKG7 NMB NNMT NOSTRIN NOTCH3 NOTCH4 NOX4 NPC2 NPDC1 NPL NQO2 NR0B2 NR1H4 NR2F2 NR4A2 NR4A3 NRP1 NTS NUPR2 NUSAP1 OAF OAT OCIAD2 OGDHL OLFML2A OLR1 OSM OXCT1 P4HB PAH PALLD PAPPA2 PAWR PBLD PBX1 PCDH17 PCK1 PCK2 PCLAF PCNA PCOLCE PDCD6 PDGFD PDGFRB PDIA3 PDK4 PDZD11 PDZK1IP1 PECAM1 PELO PEPD PFDN2 PFKP PGF PHACTR1 PHB1 PHLDA1 PHLDA3 PHYH PIK3R3 PILRA PIM1 PIM2 PINK1 PKIB PKM PLAC8 PLAC9 PLAUR PLCG2 PLCL1 PLEK PLLP PLN PLPP1 PLPP3 PLTP PLVAP PLXDC1 PLXND1 PNCK PODXL PODXL2 POLR3G PPA2 PPCS PPIC PPP1R14A PPP1R1A PPP2R5C PPT1 PRAP1 PRCP PRDX3 PRDX6 PRF1 PROCR PRODH2 PRPF40A PRRC2C PRSS23 PRX PSAT1 PTER PTGDS PTGER3 PTH1R PTP4A3 PTPN7 PTPRB PTTG1 PTTG1IP PYCARD PYHIN1 QDPR RAB11FIP3 RAB13 RAB31 RABGGTB RAMP2 RAMP3 RANBP1 RARRES2 RASD1 RBBP8 RBP4 RBP7 REG1A REL RENBP RETREG1 REXO2 RGCC RGS1 RGS10 RGS12 RGS13 RGS16 RGS2 RGS22 RGS5 RHAG RHBDD2 RHCG RHEB RHEX RHOBTB3 RHOC RHOH RIPK2 RNASE1 RNASE11 RNASE13 RNASE6 RNF130 RNF212B ROBO4 RPA3 RPL22L1 RPS4Y1 RRAD RRM2 S100A1 S100A12 S100A16 S100A2 S100A4 S100A9 S100B S1PR1 S1PR3 SAA1 SAA2 SAMSN1 SAT2 SCIN SCNN1A SCP2 SDC2 SDCBP SDCBP2 SDF2L1 SDHB SDHD SDS SEC14L1 SELE SELENOK SELENOP SEMA3F SEMA3G SERP1 SERPINA1 SERPINA11 SERPINA12 SERPINA5 SERPINE1 SERPINE2 SERPING1 SERPINI1 SF3B5 SFRP2 SFT2D1 SGK1 SGMS1 SH2D2A SH3BGRL SH3BP5 SHC1 SHMT1 SIGIRR SLC11A1 SLC12A1 SLC13A1 SLC13A3 SLC14A1 SLC16A4 SLC16A9 SLC17A3 SLC18A2 SLC1A3 SLC22A6 SLC22A8 SLC26A2 SLC26A7 SLC27A2 SLC2A3 SLC34A1 SLC39A4 SLC3A1 SLC44A1 SLC4A1 SLC5A2 SLC7A8 SLC7A9 SLCO2A1 SLCO2B1 SLIRP SLIT3 SLPI SMC4 SMIM24 SMIM3 SMIM30 SMYD3 SOCS1 SOD3 SORD SOST SOX18 SPARC SPARCL1 SPI1 SPIB SPINK13 SPINT1 SPOCK2 SPP1 SPRY1 SPRY2 SPTBN1 SQSTM1 SRGN SRP9 SSR3 STAU1 STC1 STK4 STMN1 STOM SUCLG1 SUCLG2 SULF1 SWAP70 SYAP1 SYNE1 SYTL3 TACC1 TAGLN TAGLN2 TBX3 TCEAL9 TCF4 TDP2 TFCP2L1 TFF3 TFPI2 TFRC TGFB1I1 TGFBI TGFBR2 THAP2 THY1 TIMM13 TIMP1 TIMP3 TINAG TINAGL1 TJP2 TK1 TM4SF1 TM4SF18 TMED9 TMEM101 TMEM174 TMEM176A TMEM176B TMEM204 TMEM213 TMEM256 TMEM271 TMEM272 TMEM45A TMEM52B TMEM88 TMEM9 TNFAIP3 TNFRSF11B TNFRSF12A TNFRSF4 TNFSF10 TNFSF13B TNNT2 TOP2A TP53I11 TPM2 TPM4 TPMT TPPP3 TPSAB1 TPSB2 TRAF1 TREM2 TRIM54 TSC22D1 TSPAN11 TSPAN12 TSPAN13 TSPAN14 TSPAN15 TSPAN16 TSPAN4 TSTD1 TTI2 TUBA1A TUBB TXNRD1 TYMP TYMS TYROBP UACA UBE2C UBE2S UBE2T UCP2 UFC1 UGCG UGDH UMOD UPP2 UQCR10 UQCRFS1 VAMP5 VSIG4 VSIR VWA1 VWA5A VWF WDR18 WWTR1 XBP1 XPNPEP2 YPEL5 YWHAH YWHAQ ZFAND2A ZNF281 ZNF331 ZNHIT1 ZWINT
